Paper: PMC9072607 (part 2 of 7)
Source: Rummagene, which extracts columns of genes from supplementary tables. Genes are given as human symbols even where the study used another organism, and not in the table's order.

Column: 13619_2022_118_MOESM7_ESM.xlsx-Enterocyte_in_macaque-Fig_6A-gene
Genes (521): ABCD1, ABCD4, ABHD3, ACAD10, ACAD11, ACADSB, ACADVL, ACAP2, ACER3, ACHE, ACOT6, ADAMTSL5, ADCY4, ADCY9, AGR2, AHNAK, AKAP8L, ALCAM, ALDH1A1, ANKRD54, ANO6, AP1G2, AP3B1, APOA1, APP, AQP3, ARAF, ARFGAP3, ARHGAP21, ARHGAP32, ARHGAP9, ARHGEF5, ARMCX3, ATF6B, ATL3, ATOSB, ATP1B3, ATP2A1, ATP2C2, ATXN2, B3GNT2, B3GNT7, B3GNT8, B4GALT1, BACE2, BATF2, BAZ1A, BAZ2A, BCL7B, BIN1, BIRC6, BTF3L4, BZW1, CALCOCO2, CAMK2N1, CAPN1, CAPZA1, CASKIN2, CASP3, CASP6, CBR3, CC2D1A, CCDC13, CCDC9, CCSER2, CD2AP, CD320, CD81, CDC37, CDC42EP1, CDC42SE2, CDC5L, CDHR1, CDK12, CDK13, CDK16, CDK9, CES1, CHD7, CHD9, CHURC1-FNTB, CKB, CKS1B, CLASRP, CLCN3, CLCN7, CLDN4, CLK1, CLK4, CLPTM1, CNDP1, CNN3, COL17A1, COPG1, CORO1A, CSNK1D, CSNK1G3, CTNNB1, CTNND1, CTSZ, CTTN, CUL5, CUL7, CYP27A1, CYP2J2, DAZAP1, DCAF6, DDIT4, DDX39B, DDX3X, DDX60, DEPDC5, DGKA, DGKD, DGKZ, DHRS1, DHX29, DHX58, DIAPH1, DIDO1, DNAJC25, DNM2, DPH1, DPH2, DPP7, DQX1, DRC1, DSC2, DUSP18, ECHDC1, EEIG1, EFNA2, EHBP1L1, EHF, EHHADH, EMILIN1, ENTPD4, ENTREP3, EPHX2, EPS8L3, ERLIN2, ESRRA, EWSR1, EXOSC8, FAAH, FABP5, FAM117A, FAM120A, FASTKD2, FAXDC2, FBLIM1, FCHSD1, FGD6, FHIP1B, FLII, FOSL2, FOXRED1, GAA, GAK, GALNS, GALNT12, GALNT3, GANAB, GAS6, GFM1, GGA3, GJA1, GK, GLA, GMPR2, GNAS, GNPAT, GPR107, GSN, GZMA, HAPLN4, HDAC10, HDAC5, HES2, HIPK3, HNF4G, HNRNPA2B1, HNRNPA3, HNRNPD, HNRNPH2, HNRNPK, HNRNPL, HSPG2, IDH2, IDS, IKBKG, IL6ST, ILF3, INPP4B, INPP5K, IPO8, IQGAP1, IRF1, IRF9, JAG2, KANSL3, KCTD20, KDM5C, KIF17, KIF21A, KIFC2, KIFC3, KLHL23, KPNB1, KRIT1, LAMB3, LDHD, LDLRAP1, LENG8, LGALS3, LGMN, LIMS3, LMAN1, LMTK1, LPIN2, LRBA, LRRC14, LRRC40, LRRC66, LTV1, LYZ, MAGI3, MAN1A1, MAN2B1, MAOB, MAP1S, MAST2, MAZ, MBD3, MBOAT7, MED13, METTL25B, MFN2, MFSD12, MGAT1, MGAT4B, MGRN1, MICALL2, MIER2, MINK1, MKI67, MLPH, MMP15, MOB3B, MOCOS, MPV17L2, MRC2, MRI1, MROH1, MRPL38, MXD1, MYH9, N4BP1, NAAA, NAP1L4, NBEAL2, NCOA7, NDRG2, NDUFA10, NEK7, NFAT5, NFYC, NLRC5, NLRX1, NME6, NOXA1, NR1H2, NR3C2, NRDC, NSD1, NT5C, NT5C2, NUDT1, NUDT12, OSBPL1A, OSBPL2, OTUD5, OVOL2, OXNAD1, OXT, PAOX, PAPSS2, PARP6, PCCA, PCMTD1, PCSK7, PCYOX1, PCYT2, PDCD7, PDE8B, PDGFRA, PDHA1, PDPK1, PDSS1, PELI1, PER1, PFKL, PHB1, PHF1, PHF14, PHIP, PHOSPHO1, PHRF1, PIK3C2G, PIM3, PKIB, PKN1, PKN2, PLCB3, PLD3, PLEKHA5, PLEKHG6, PLEKHM1, PLEKHS1, PLPP5, PMPCB, PNPLA2, POLR1B, PPFIA3, PPM1J, PPP1CB, PPP1R2, PPP1R8, PPP2CA, PPP2R5B, PPP3CB, PPP4R1, PPP5C, PPP6R1, PPP6R3, PRELID3B, PRICKLE4, PRKCZ, PRMT3, PRSS36, PRSS55, PSMB6, PSMB9, PTBP1, PTCD1, PTGER4, PTK2, PTPN2, PTPN6, PTTG1, PYGB, RAB10, RAB24, RAD23B, RAF1, RAP1B, RAP2A, RAPGEF6, RASSF7, RBCK1, RBM14, RBM15, RBM5, RDH5, RERE, RETSAT, REXO1, RGS1, RGS14, RGS3, RNF145, RNF149, RNF19A, RPS6KA1, RTN4IP1, SAP30L, SCAP, SCML4, SCRN2, SEC14L2, SEMA3B, SENP6, SERTAD3, SEZ6L2, SGK2, SH3BGRL, SH3BP1, SH3GLB2, SHARPIN, SHMT2, SHPK, SIRT7, SLAIN2, SLC16A3, SLC20A1, SLC25A1, SLC25A36, SLC25A37, SLC25A4, SLC25A43, SLC25A44, SLC2A5, SLC39A1, SLC5A1, SLC5A4, SLC6A20, SLC8A1, SMARCC1, SMS, SNTB2, SNX14, SNX17, SNX29, SOX6, SPAG9, SPHK2, SPINK2, SPINT1, SPOP, SPPL3, SPSB1, SPSB3, SSBP4, STAMBPL1, STAR, STARD10, STARD5, STAT6, STX3, STXBP2, STYXL1, SUGP1, SULT1E1, SVIL, SYNPO, SYTL2, SYVN1, TAF7, TAP1, TAPBPL, TBC1D13, TBC1D24, TBC1D25, TBX3, TCF7L2, TFB2M, TFF2, TGFBR2, TGIF2, THAP7, THNSL2, TIA1, TIMM8A, TIMP4, TINAGL1, TMC7, TMEM167A, TMEM184A, TMEM259, TMEM43, TMEM59L, TMEM63B, TMPRSS15, TMX4, TNFAIP3, TNFRSF1B, TNK1, TNK2, TNRC6A, TOMM40, TOR3A, TPCN1, TPCN2, TPD52L2, TPM4, TPST2, TRIM15, TRIM39, TRIM44, TSC22D3, TUBB2B, TXNDC5, U2AF2, UBE2D1, UBR1, UBR2, UBTD2, UBTF, UCHL3, UEVLD, UGT8, UNKL, UPP1, USP15, USP25, VILL, VNN1, WBP2, WDR13, WSB1, XDH, XRCC5, XRCC6, YES1, YJEFN3, YPEL3, YTHDC1, YTHDC2, ZC3H10, ZC3H18, ZFAND2A, ZFAND2B, ZFPM1, ZNF217, ZNF219, ZNF22, ZNF292, ZNF326, ZNF483, ZNF513, ZNF644

Column: 13619_2022_118_MOESM7_ESM.xlsx-Enterocyte_in_pig-Fig_6A-gene
Genes (1018): AAK1, AASDH, ABCA3, ABCB6, ABCC10, ABCC4, ABCD4, ABCG4, ABCG8, ABHD17A, ACAD9, ACAP2, ACCSL, ACKR4, ACSF2, ACTN1, ADAM15, ADAR, ADCY3, ADCY9, ADGRG6, ADGRG7, AEBP2, AFF1, AGAP1, AGFG1, AGMAT, AGPS, AGRN, AKAP7, AKAP8, AKAP8L, AKAP9, AKR1E2, AKT1, ALDH1A1, ALYREF, AMPD2, AMZ2, ANKRD10, ANKRD22, ANKRD28, ANKRD62, ANKS1A, ANO6, ANO9, AP1M1, AP2A1, AP4M1, AP5Z1, APC, APOE, APOOL, AQP8, ARF3, ARFGAP1, ARFIP1, ARHGAP10, ARHGAP17, ARHGAP21, ARHGAP26, ARHGAP27, ARHGAP35, ARHGAP5, ARHGEF11, ARHGEF16, ARHGEF18, ARHGEF19, ARHGEF2, ARHGEF39, ARID4A, ARID4B, ARL15, ARRDC2, ARRDC3, ARRDC4, ASH1L, ASPSCR1, ASRGL1, ASXL2, ATF4, ATM, ATP10B, ATP2A3, ATXN2, ATXN7, B3GNT8, BACH1, BAIAP2L1, BAIAP2L2, BAZ1A, BAZ2A, BAZ2B, BCL2L2-PABPN1, BCR, BHLHE40, BIRC2, BIRC6, BMP2, BMP2K, BMPR2, BOD1L1, BPTF, BRD7, BRF1, BTBD2, BTBD3, BTBD6, BTF3L4, BZW1, C15orf62, C1QB, C1QC, C1orf53, C3, C5, CABP1, CALCOCO2, CAMSAP2, CAMSAP3, CAMTA2, CAPN1, CAPN15, CAPN5, CAPRIN1, CAPZA1, CASP3, CASP6, CASP7, CASP8, CBLB, CCAR2, CCDC120, CCDC180, CCDC191, CCDC9, CCND3, CCNY, CCSER1, CCSER2, CCT5, CCT7, CD200, CD2AP, CD46, CD53, CD86, CD9, CDC14A, CDC27, CDC42BPA, CDC5L, CDK13, CDK18, CDK4, CDK7, CDK9, CDKN3, CDNF, CEACAM18, CEP295, CERK, CFD, CFLAR, CFTR, CHD1, CHD2, CHD3, CHD7, CHD9, CHP2, CHST4, CHTOP, CIDEA, CISH, CKS2, CLASRP, CLCA1, CLCA4, CLCN2, CLCN7, CLK1, CLMN, CLPTM1L, CMPK2, CMTM7, CNOT2, CNOT6L, COASY, COBLL1, COLGALT1, COMT, COPG2, COPS3, CPEB2, CPM, CPNE8, CPS1, CPSF6, CPT1B, CREM, CRK, CSK, CSNK1G3, CTDSP2, CTRC, CUBN, CUL2, CUL4A, CWC27, CWF19L2, CXXC1, CYP2J2, CYP2R1, CYP2W1, DAB1, DAB2, DAO, DAPK1, DAZAP1, DCAF8, DDX17, DDX24, DDX39B, DDX3Y, DDX42, DDX47, DDX51, DDX59, DDX60, DEF8, DENND2C, DENND2D, DENND3, DEPDC1B, DGKD, DHDH, DHX15, DHX58, DHX9, DIAPH2, DIP2A, DISP1, DLG1, DNAJA3, DNAJB6, DNAJC13, DNAJC5, DNASE1L1, DNMBP, DNMT1, DOCK8, DOK1, DPM1, DQX1, DRG2, DSC2, DTX2, DTX3, DTX3L, DUS1L, DUSP11, DUSP2, DUSP28, DVL1, DYNC1H1, DYNLL2, DYRK1B, E2F3, EDEM3, EEF1D, EFNB1, EHBP1, EHBP1L1, EHMT1, EIF1B, EIF2AK2, EIF2AK4, EIF2B3, EIF3F, EIF3H, EIF3M, EIF4A2, EIF4EBP1, EIF5B, ELF4, ELMO3, EML4, EMP1, ENAH, ENPP4, EPN2, EPS15, ERAP1, ERBB2, ERBB3, ERGIC2, ESCO1, ESYT2, ETV3, EVL, EWSR1, EXOC1, EXOC6B, F3, FABP3, FABP6, FAM110A, FAM110C, FAM131C, FAM135A, FAM13A, FAM162A, FAM193B, FAM53B, FAM76A, FAR1, FARP1, FASN, FASTKD4, FAXC, FAXDC2, FBRSL1, FBXL4, FBXL5, FBXO25, FBXO39, FBXW11, FBXW7, FGD3, FGD4, FGFR3, FGFRL1, FILIP1L, FLVCR1, FNBP4, FNDC3A, FNDC7, FOLR1, FOXJ3, FOXN2, FOXO3, FOXS1, FSD1L, FUBP1, FUNDC1, FUNDC2, FXR1, FZD5, G6PD, GABBR1, GAL3ST1, GALE, GALNT3, GARNL3, GATA5, GATA6, GBF1, GBP6, GCC2, GGT5, GHSR, GLIPR2, GLT8D1, GMFB, GMPR, GOT2, GPATCH2, GPATCH8, GPD1L, GPRC5A, GPS1, GPT, GPT2, GRTP1, GSK3B, GSR, HAPLN4, HDAC10, HDAC5, HDGF, HEATR5B, HECTD1, HELZ, HERC3, HERC6, HGS, HK1, HKDC1, HMGB2, HNF1B, HNF4G, HNRNPA2B1, HNRNPA3, HNRNPDL, HNRNPH1, HNRNPH3, HNRNPK, HNRNPM, HNRNPR, HNRNPU, HOOK3, HOXB6, HSPA14, HSPA1B, HSPA4, HSPA9, HSPB1, HSPH1, HYAL1, HYAL2, HYCC1, IARS2, ID2, IDH1, IDH2, IFI27L2, IFI44, IFI44L, IFIT2, IFIT3, IFITM1, IFNAR1, IGF2BP2, IKBKG, ILF2, ILF3, ILK, INO80, INPP5F, IPO4, IPO9, IRF2, IRF2BP2, IRF3, IRF6, IRF7, ISG15, ISG20, ISX, ITCH, ITGB2, ITGB8, ITM2C, ITSN2, IVNS1ABP, JAK1, JARID2, JDP2, JMJD1C, KANSL1, KCNAB3, KCNQ1, KCTD20, KDM2B, KDM7A, KDSR, KHNYN, KHSRP, KIF13A, KIF21A, KIF5B, KIFC2, KLC2, KLF10, KLF7, KLHDC4, KLHL13, KMT2A, KMT2B, KPNA4, KRAS, KRT16, KSR1, LAMC2, LANCL2, LARP1, LARP4, LARP4B, LATS2, LDHD, LEMD2, LENG8, LETM1, LGR4, LIMK2, LIN7C, LMAN2L, LMF1, LMNA, LONP1, LONP2, LPL, LRBA, LRIG2, LRP4, LRRC45, LRRC47, LRRCC1, LRRK1, LSM7, LSP1, LTA4H, LUC7L, LUC7L3, LYST, MACC1, MAD2L2, MAGI3, MAN1B1, MAP2K3, MAP4K3, MAPK1, MAPRE2, MARCKS, MAST2, MAST3, MAT2A, MAZ, MBD1, MBOAT2, MCOLN2, MCU, MDM4, MED12, MED13L, MEF2D, MEPCE, MESP1, METAP2, METTL25, MFHAS1, MFN1, MFSD12, MGAT4A, MGAT4B, MGST1, MIB2, MIMS2, MINK1, MMP3, MNMIP1, MORC3, MOV10, MPHOSPH8, MPV17L2, MROH1, MRPL38, MRPS17, MRPS9, MSMB, MSRB1, MST1R, MTA2, MTCH1, MTDH, MTERF2, MTFR1, MTMR6, MTSS1, MTUS1, MX1, MYC, MYCBP2, MYO10, MYO1E, MYO1G, MYO5A, MYO7B, NAA20, NACA, NAP1L1, NCEH1, NCK1, NCK2, NCOA1, NCOA2, NCOA3, NCOR2, NDOR1, NDUFA10, NEK7, NEK8, NET1, NFE2L1, NFE2L2, NFKB1, NHERF1, NKTR, NLRC5, NLRP6, NME6, NOL4L, NOP56, NOP58, NOXA1, NPAS2, NPC1L1, NPM3, NQO2, NR1H4, NR1I2, NR2F6, NR3C2, NT5C3A, NUCKS1, NUDT12, NUMA1, OAS1, OAS2, OASL, OAT, OAZ1, OGDH, OGT, ORMDL3, OTUD4, OTUD7B, OXCT1, PAIP1, PAIP2, PAK4, PARD3B, PARP12, PARP14, PARP3, PARP6, PAXBP1, PCGF3, PCMT1, PCSK5, PDHA1, PDHB, PDPK1, PDZK1, PER1, PFKP, PGAP1, PHACTR1, PHF3, PHKG2, PHLDB1, PITPNB, PKN1, PKN2, PKP3, PLA1A, PLA2G7, PLAU, PLEKHA5, PLEKHF1, PLEKHG6, PLEKHM2, PLOD2, PLSCR4, PML, PNPLA7, PNRC2, POLB, POMGNT1, PPAN-P2RY11, PPBP, PPIH, PPM1K, PPM1L, PPP1R13B, PPP1R1A, PPP2R5D, PPP4C, PPP4R3A, PPP6R2, PPP6R3, PRAM1, PRDX1, PRKAB2, PRKAG2, PRKAR1A, PRKCE, PRKD2, PRMT1, PRP4K, PRPF40A, PRRC2A, PRRC2B, PRSS55, PSMB10, PSMB9, PSMD2, PSPC1, PTBP1, PTBP3, PTGER4, PTK2, PTPN1, PTPN18, PUF60, PYCARD, PYGL, PYGM, QRICH1, QSOX2, R3HDM1, RAB11FIP2, RAB11FIP3, RAB40B, RAB8B, RABGAP1L, RAC2, RAC3, RAD21, RAD50, RANBP2, RANBP3, RAPGEF5, RAPGEF6, RASEF, RAVER2, RBM10, RBM14, RBM15, RBM39, RBM5, RBPJ, RCAN3, RCC2, RCL1, RCOR1, RDH11, REC8, REG4, RERE, REST, RETNLB, RFNG, RFX1, RFXANK, RGL2, RGS1, RGS7, RHPN1, RIPK1, RLF, RNF14, RNF150, RNF169, RNF19B, RNF31, RNFT1, ROCK2, ROS1, RPL24, RPL35, RPS27A, RPUSD1, RRAGC, RSBN1, RSBN1L, RSRC2, RXRA, RXRG, SACK1H, SAE1, SAFB, SAFB2, SATB2, SCAF11, SCARB2, SCIN, SCMH1, SCML4, SEC31A, SECISBP2, SERBP1, SERHL2, SERPINF2, SERTAD3, SETD2, SETX, SFPQ, SFT2D1, SGIP1, SH3BGRL2, SI, SIGLEC10, SIRPG, SLC10A3, SLC19A1, SLC1A1, SLC25A12, SLC25A27, SLC25A34, SLC25A36, SLC25A42, SLC2A2, SLC30A6, SLC35F2, SLC37A2, SLC38A10, SLC38A2, SLC38A5, SLC39A14, SLC45A4, SLC46A3, SLC4A4, SLC5A1, SLC5A10, SLC6A20, SLC6A6, SLC75A1, SLPI, SMARCA5, SMC3, SMG7, SMIM24, SNAPC4, SNRPG, SNTB2, SNX10, SNX21, SNX6, SNX9, SOCS1, SORD, SOS1, SOWAHB, SP100, SP110, SP3, SPEN, SPOP, SPRY1, SPTBN1, SPTLC1, SPTLC2, SRRM2, SRSF10, SRSF11, SRSF3, SRSF4, SRSF7, ST13, ST3GAL1, ST6GAL1, ST7L, STARD5, STAT2, STK11, STK24, STK38L, STOM, STRN3, STRN4, STX17, STXBP6, STYK1, SUCLG2, SULT1E1, SUN1, SUPT20H, SVIL, SYNE3, SYPL1, SYT2, TAB2, TANC1, TAP1, TAS1R3, TBC1D1, TBC1D10A, TBC1D22A, TBC1D22B, TBC1D8, TBC1D9B, TBL3, TBX3, TCEA1, TCERG1, TCF7L2, TEAD3, TESK2, TET2, TET3, TFDP1, THAP3, THRAP3, TIA1, TIAL1, TIMM10B, TINAG, TLDC2, TLE4, TLK1, TLR5, TLR7, TM4SF4, TMC6, TMEM131, TMEM87A, TNFAIP3, TNIK, TNK1, TNRC6A, TOB2, TOM1L2, TOMM40, TOP1, TOP3A, TOX, TPM4, TRA2B, TRAF2, TRAF3, TRANK1, TRAP1, TRAPPC10, TRIM15, TRIM21, TRIM25, TRIM28, TRIM3, TRIM39, TRIM40, TRIO, TRMT1L, TRMT61A, TRPM7, TSKU, TSPAN15, TSPO, TTC13, TTC23L, TTYH2, TUBA8, TUBB, TUBB2B, TUBGCP2, TUFT1, TXNDC5, TXNIP, TXNRD1, U2AF2, UBA52, UBAC1, UBALD2, UBE2B, UBE2L6, UBP1, UBR2, UBR3, UBXN8, UCK1, UHRF2, UNC13B, UNC13D, UNC93B1, UPF1, UPK3A, UPP1, USP15, USP6NL, USP7, USP9Y, VCAN, VDAC3, VEGFB, VIM, VIPR1, VKORC1L1, VPS13A, VPS4B, VPS9D1, WBP2, WDR5, WFDC12, WWP2, XIAP, XPNPEP2, XPO1, XPO4, XPO5, XRCC1, XTBD1, YBX2, YES1, YKT6, YPEL3, YTHDC1, YY1, ZBTB22, ZBTB41, ZBTB7B, ZC3H11A, ZC3H7B, ZC3HAV1, ZCCHC14, ZDHHC18, ZDHHC20, ZDHHC7, ZER1, ZFAND6, ZFP2, ZFP36L1, ZFP36L2, ZFYVE1, ZMYM1, ZNF217, ZNF251, ZNF276, ZNF322, ZNF326, ZNF444, ZNF462, ZNF512B, ZNF618, ZNF644, ZNF664, ZNF827, ZNFX1

Column: 13619_2022_118_MOESM7_ESM.xlsx-Enterocyte_in_rat-Fig_6A-gene
Genes (588): ABCB10, ABCB9, ABHD13, ABHD16A, ABHD17A, ABHD17C, ABHD4, ABHD6, ACADM, ACE2, ACO2, ACOT7, ACP6, ACSF2, ACSF3, ACSL1, ACTG1, ACTN4, ACTR2, ACTR3, ADAP1, ADM, ADTRP, AGPAT4, AHCYL2, AIFM1, AK3, AKIRIN2, AKR1B1, AKR1E2, ALAS1, ALDH1B1, ALYREF, ANK3, ANKRD13A, ANKRD13C, ANKS4B, ANXA2, APH1A, APLP1, APOC2, APOOL, AQP11, AREG, ARF5, ARG2, ARHGAP18, ARHGDIA, ARL6IP5, ARPIN, AS3MT, ATF3, ATN1, ATP11A, ATP1A1, ATP1B1, ATP2A2, ATP2B1, ATP6V0A1, ATP6V0C, ATP8B1, AUH, B3GALT2, B3GALT5, B3GNT2, B4GALT6, BCAR1, BCL2L2-PABPN1, BLOC1S2, BNIP3L, BPNT1, BSG, BSPRY, C2CD2L, CAB39, CABP2, CACNA1A, CALM3, CALR, CAMK2B, CANX, CAP1, CAPZA2, CARD9, CBLC, CCNG2, CCS, CD55, CD59, CD81, CD82, CDC14A, CDC25A, CDC37L1, CDC42, CDC42SE1, CDC42SE2, CDH1, CDH17, CDHR2, CDK2AP1, CDK2AP2, CDS1, CERS2, CGREF1, CHIT1, CHMP4C, CHMP5, CITED2, CKB, CLCA4, CLDN23, CLIC5, CLRN3, CLTA, CLTC, CNDP2, CNNM4, COBL, COMMD8, COPS4, COQ10B, CORO2A, COX8A, CR1, CREBBP, CRIP1, CRLF2, CSNK1A1, CSNK1D, CSRNP1, CSTB, CTBS, CTSA, CTSB, CTSC, CTSH, CXCL10, CYTH2, DACT2, DBNDD2, DBP, DDIT4, DEGS2, DEPDC7, DERL1, DGAT2, DGKA, DHCR7, DLST, DNAJA1, DNAJB1, DNAJB11, DNAJB9, DNAJC19, DNAJC3, DPP4, DPYD, DRC3, DSP, DSTN, DUOX2, DUSP1, DUSP5, DYNLT1, DYRK2, EGR1, EHMT2, EIF4A1, EIF4G2, ELAVL1, EMP1, ENC1, ENPEP, EPB41L3, EPCAM, EPHA2, EPS8, EPS8L2, EREG, ERLEC1, ESPN, ETHE1, ETNK1, EXT1, F11R, F2RL1, FAF2, FAHD1, FAM110C, FAM13B, FAM162A, FAM3D, FDX1, FGFBP1, FLNB, FOSB, FRK, GABARAPL2, GADD45A, GADD45B, GADD45G, GALNT2, GCNT2, GCNT3, GDPD1, GFPT1, GHR, GIPC2, GLB1, GLS, GMFG, GNB2, GOLPH3L, GOT1, GPT, GPX2, GRINA, GSDMD, GUCY2C, HBEGF, HEPH, HERPUD1, HES6, HIPK1, HK2, HMGCS1, HOXB7, HRAS, HSD17B10, HSD17B6, HSPA13, HSPA5, HSPE1-MOB4, ID3, IDH3A, IDI1, IER5, IFNGR1, IGSF3, IGSF9, IHH, IL20RA, IL4R, IMPDH1, INSIG1, IPMK, IQGAP2, IRAK2, IRF8, ITGA6, ITGB1, ITGB4, ITM2B, IVD, JUNB, KCNN4, KDELR3, KIAA1671, KIF1B, KLF3, KLF4, KRAS, KRCC1, KRT20, KRTCAP3, LAMP2, LAP3, LAPTM4A, LDB3, LDLR, LEPROT, LEPROTL1, LGALS4, LGALS8, LHFPL2, LITAF, LMNA, LPCAT3, LSR, LTA4H, LURAP1L, LUZP1, LYPD8, MAD2L2, MAFG, MAFK, MANF, MAP2K2, MAPK3, MAPRE1, MARK2, MBD2, MBNL2, MDH2, ME1, ME2, MEP1B, MGAM, MGST1, MGST2, MGST3, MICU2, MKKS, MPC1, MPV17L2, MPZL2, MS4A8, MSMO1, MUC13, MXD1, MXD4, MYH14, MYLK, MYO1A, MYO1D, MYO7B, NAALADL1, NAGA, NAPSA, NDFIP1, NDFIP2, NECAP2, NEURL3, NF2, NFS1, NHSL3, NOCT, NOSTRIN, NPEPL1, NPEPPS, NPTN, NR1D2, NSDHL, NUAK2, NUDT4, NUDT5, OCLN, OPTN, ORAI1, OSR2, OTC, OXCT1, PAFAH1B1, PALS1, PANX1, PAPSS1, PAQR7, PDGFC, PDP2, PDZK1, PER2, PER3, PERP, PFN1, PGM2, PGM3, PGP, PHLDA1, PHLDA2, PIN4, PITPNA, PITPNM1, PKIG, PKLR, PLA2G12B, PLCD1, PLCL2, PLEC, PLEKHA8, PLK3, PLPP1, PLPP6, PLS1, PM20D1, PMM2, PMPCB, PODN, POLR2J3, PON3, PPARD, PPIB, PPIP5K2, PPP1CA, PPP1R12A, PPP1R15A, PPP2CA, PPP2R1B, PPP2R3A, PRKAB1, PRKG2, PRR15, PRRG2, PRSS23, PSENEN, PSMB10, PSMB2, PSMB5, PSMC2, PSMD12, PTPRF, PTPRH, PUM2, PURB, RAB10, RAB11A, RAB14, RAB24, RAB25, RAB28, RAB31, RAB7A, RAB8A, RAB8B, RAB9A, RASSF1, RBM45, RCAN1, RHBDL2, RHBG, RHEB, RHOA, RHPN2, RIOK3, RNF115, ROCK1, RRAGD, RRAS, RUSC1, S100A10, S100G, SACK1H, SACM1L, SAR1B, SBNO2, SC5D, SCAND3, SCD, SCPEP1, SDC1, SDHD, SEMA4A, SEMA4B, SEPHS1, SERINC3, SERPINB1, SERPINB5, SERTAD1, SESN1, SFT2D1, SFT2D2, SGMS2, SGPP1, SGPP2, SH2D4A, SH3GLB1, SIN3B, SLC11A2, SLC13A1, SLC13A2, SLC15A1, SLC19A2, SLC22A1, SLC22A23, SLC25A24, SLC25A3, SLC25A39, SLC26A3, SLC26A6, SLC27A4, SLC2A9, SLC31A1, SLC39A1, SLC39A8, SLC3A2, SLC43A2, SLC44A4, SLC4A4, SLC51A, SLC52A2, SLC5A11, SLC5A12, SLC5A6, SLC67A2, SLC7A8, SLC9A2, SLC9A3, SMAD7, SMAP1, SMARCAL1, SMC1A, SNX15, SOAT2, SPINT2, SPTAN1, SPTBN1, SREBF2, SRF, ST3GAL4, ST3GAL5, STARD3NL, STK3, STRBP, STT3A, SUCLA2, SUGT1, SULF2, SULT2B1, SYAP1, TAF3, TAX1BP1, TBC1D10B, TBK1, TEF, TES, TGFBI, THNSL2, TIFA, TIMM17A, TIMM23, TIPE2, TKT, TM4SF20, TM7SF2, TM9SF2, TMED10, TMED5, TMED7-TICAM2, TMEM41B, TMEM45B, TMEM50A, TMEM54, TMEM63B, TMEM86A, TMEM9B, TMF1, TMLHE, TMOD3, TMPRSS4, TMT1B, TNFRSF21, TNIP1, TPRG1L, TRAK2, TRIB3, TRPM4, TSC22D1, TSPAN1, TSPAN7, TST, TSTD1, TTC4, TUBA4A, TWF1, TXNIP, TXNRD1, TYK2, UBD, UBE2A, UBE2Q1, UBE2Z, UBQLN1, UCP2, UNC5B, USP2, VAT1, VCP, VDAC2, VDR, VIL1, VPS37B, VPS4B, VRK3, VWA1, WBP1L, WDFY1, WDR26, XK, XKR9, XPNPEP1, XPNPEP2, YIPF4, ZC3H12A, ZCRB1, ZDHHC9, ZFAND2A, ZFAND5, ZMIZ1

Column: 13619_2022_118_MOESM7_ESM.xlsx-Enterocyte_in_mouse-Fig_6A-gene
Genes (1125): ABAT, ABCA1, ABCA7, ABCB7, ABCC2, ABCD1, ABCD3, ABCF1, ABCG5, ABCG8, ABHD17A, ABHD2, ABR, ACAA1, ACAD11, ACBD4, ACBD5, ACO1, ACOX1, ACSL5, ACTR3, ADAMTSL5, ADAP1, ADGRG7, ADIPOR1, ADIPOR2, ADK, AFF1, AFTPH, AGO2, AGRN, AHCYL2, AHNAK, AKAP13, AKAP7, AKIRIN1, ALDH16A1, ALDH1A1, ALDH1B1, ALDH1L1, AMFR, ANGEL2, ANKIB1, ANKRD13A, ANKRD13C, ANKRD17, ANO6, ANXA4, AP2A2, AP3B1, APC, APOA1, APP, APPL1, AQP11, ARAP2, AREG, ARF1, ARF3, ARF5, ARFGEF1, ARG2, ARHGAP17, ARHGAP42, ARHGAP5, ARHGEF16, ARHGEF26, ARHGEF5, ARID4B, ARIH1, ARL1, ARL4D, ARRB1, ASAH2, ASCC3, ASH1L, ASPA, ASPSCR1, ASXL2, ATAD2B, ATF2, ATF7IP, ATL2, ATOSB, ATP11B, ATP13A3, ATP6V0A2, ATP8B1, ATRX, ATXN1, ATXN7, AZI2, AZIN1, B3GNT3, B4GALNT1, B4GALT1, B4GALT5, BACH1, BAG4, BAIAP2L1, BAIAP2L2, BATF2, BAZ1B, BAZ2A, BAZ2B, BCAR3, BCL11B, BHLHE40, BIRC6, BMAL1, BMP2, BMPR1A, BNIP3L, BPGM, BPNT1, BPTF, BRD1, BRD3, BRWD1, BST1, BZW1, CALM1, CAMK1D, CANX, CAPRIN1, CASP7, CASP8, CBL, CCAR1, CCDC71L, CCNT1, CCSER2, CCT2, CCT4, CCT5, CCT7, CCT8, CD2AP, CD38, CD81, CDC25A, CDC42BPB, CDHR2, CDK12, CDK13, CDK18, CDKN1A, CDKN2B, CDR2, CDS1, CDS2, CEACAM20, CELF1, CEPT1, CERS6, CFL2, CFTR, CGREF1, CHCHD3, CHD1, CHD2, CHD3, CHD9, CHIC1, CHKA, CHMP2B, CHMP4B, CHORDC1, CHUK, CLCA4, CLCN2, CLCN3, CLCN4, CLCN5, CLINT1, CLIP2, CLK1, CLOCK, CLSTN1, CLTC, CMPK2, CMTM6, CNDP2, CNNM4, CNOT6, COBL, COPA, COPB2, CORO1C, CORO2A, COX7A1, COXFA4, CPEB2, CPEB4, CPNE2, CPNE3, CPT2, CR1, CREBBP, CREG1, CRIM1, CRIP1, CRK, CROT, CRYBB3, CSK, CSNK1A1, CSNK1G1, CSNK1G3, CSRP2, CST6, CTDSP2, CTDSPL, CTNNA1, CTNNB1, CTNND1, CTSC, CTTN, CUBN, CUL1, CUL3, CUX1, CXADR, CYB561, CYB5B, CYB5R3, CYB5R4, CYP1A1, CYP2S1, CYP2U1, CYP4B1, CYP4V2, DAB1, DAB2IP, DBI, DBNL, DDHD1, DDHD2, DDX24, DDX3Y, DDX50, DDX54, DDX6, DDX60, DENND1B, DENND5B, DEPTOR, DGAT1, DGAT2, DGKD, DHX15, DHX9, DIAPH1, DLD, DLST, DMXL1, DNAJA1, DNAJB6, DNAJC13, DNAJC3, DNAJC7, DNM1, DNMT3A, DPYD, DSG2, DTX3L, DUSP11, DVL1, DYNC1H1, DYNC1LI1, DYNLL2, DYRK1A, DYRK2, E2F5, EDEM1, EDEM3, EDN1, EDN2, EEIG2, EFNB1, EFNB2, EFR3A, EHD1, EHF, EHHADH, EIF1AY, EIF2AK2, EIF4G1, EIF4H, EIF5B, ELF1, ELK4, ELL2, ELOVL6, EMP1, ENPP4, ENPP5, ENTPD7, EP400, EPB41L1, EPB41L3, EPB41L4B, EPHA1, EPHA2, EPS8, ERGIC2, ERLIN2, ESYT2, EXOC3L4, FAAH, FABP2, FAHD1, FAM114A2, FAM120A, FAM13B, FAM151A, FAM193A, FAM20A, FAM20B, FAM234B, FAM53B, FAR2, FBLN1, FBXL3, FBXO25, FCHO2, FERMT1, FGD4, FGF19, FGFR1OP2, FHIP2A, FKBP4, FLRT3, FLVCR1, FMO4, FMO5, FMR1, FNBP1L, FNDC3A, FOSL2, FOXN3, FOXO1, FRRS1, FRYL, FUBP1, FUCA2, FUS, FZD5, FZR1, G3BP2, GAB1, GABPB2, GAK, GALE, GALNT1, GALNT10, GALNT6, GALNT7, GAN, GAPVD1, GATA4, GATA5, GATAD2A, GATAD2B, GCAT, GCC2, GCNT4, GDI2, GDPD1, GFPT1, GIMD1, GIPC2, GIT1, GK, GLO1, GLOD5, GLS, GNA11, GNA13, GNAI3, GNAS, GNB1, GNPDA1, GPA33, GPAT3, GPATCH8, GPR107, GPR39, GPX1, GPX4, GRAMD1B, GRB7, GSDMC, GSK3B, GSN, GSR, GTF2B, GTF2IRD1, GTPBP2, GUCA2B, HACD1, HADH, HBEGF, HBS1L, HDAC4, HEATR5A, HECTD1, HECTD4, HELZ2, HERC1, HERC2, HERC6, HEXA, HEXB, HINT3, HIP1R, HIPK2, HIVEP1, HKDC1, HMG20B, HMGCL, HNF4G, HNRNPA3, HNRNPAB, HNRNPDL, HNRNPF, HNRNPK, HNRNPL, HNRNPU, HOMER1, HOMER2, HPRT1, HS6ST1, HSD17B4, HSP90AB1, HSP90B1, HSPA4, HSPA5, HSPA8, HSPA9, HSPH1, HUWE1, IER5, IFI35, IFI44, IFIT3, IFNGR2, IGSF9, IKBKE, IL13RA1, IL17RC, IMPA1, INPP4A, INPPL1, INSIG2, INSL6, IP6K1, IPMK, IQGAP1, IQGAP2, IRAK2, IRF2, IRF2BP2, IRF6, IRF7, IRF9, ISOC1, ISX, ITCH, ITPR2, IVNS1ABP, JADE1, JAK2, JAKMIP1, JARID2, JMJD1C, KALRN, KANSL1, KANSL3, KATNA1, KDM1A, KDM2A, KDM5B, KDM6B, KDM7A, KIAA0319L, KIAA1217, KIF13B, KIF1B, KIF2A, KIF5B, KLF3, KMT2A, KMT5B, KPNA4, KRIT1, KRT7, KSR1, L2HGDH, LAMP1, LAP3, LARP1, LARP1B, LARP4, LARP4B, LARS2, LATS1, LCLAT1, LCT, LDB3, LETM1, LGR4, LIMD1, LIMS3, LIN7C, LMAN1, LMBR1L, LMO7, LMTK2, LNPEP, LNX1, LONP2, LPCAT3, LPGAT1, LPIN2, LPP, LRBA, LRP1, LRP6, LRRC58, LTA4H, LURAP1L, LUZP1, LYSMD3, MAF, MAGI1, MAGI3, MAGT1, MAL2, MAN1A1, MAN1A2, MAOA, MAOB, MAP2K1, MAP2K3, MAP2K4, MAP3K1, MAP3K2, MAP3K6, MAP4K4, MAPK1, MAPK13, MAPK8, MAPRE1, MAPRE2, MARK2, MARK3, MAST2, MAST4, MAT2A, MBNL1, MBNL2, MBTD1, MBTPS1, MCCC1, MCFD2, MCU, MDH1, MDH2, ME2, MED13, MED25, MEPCE, MERTK, MGA, MGAM, MGAT4A, MGAT4C, MGAT5, MIB1, MICAL2, MICU1, MIER1, MKRN1, MLLT10, MOB3C, MOCS2, MOGAT2, MON1A, MON2, MPND, MTCH2, MTF1, MTM1, MTPN, MXI1, MYADM, MYH14, MYLK, MYO18A, MYO1A, MYO1E, MYO5B, MYO6, MYO7A, NAA15, NAB1, NACC2, NAMPT, NAT8, NCKAP1, NCKAP5, NCOR1, NDUFA10, NEDD4, NEK6, NET1, NEURL3, NFAT5, NFE2L2, NHERF1, NHSL1, NHSL3, NIPA2, NIPAL1, NISCH, NKTR, NLRP6, NMI, NMT1, NOS1AP, NOXO1, NPC1L1, NPEPPS, NR1H3, NR1I3, NR2C2, NR3C1, NSD1, NUDT4, NUMB, NXF1, OAS1, OASL, OAT, OGDH, OGT, ORMDL3, OSBPL6, OTC, OXSR1, P4HB, PABPC1, PAFAH1B1, PAIP2, PAK1, PAK1IP1, PANK3, PAPSS1, PARD3, PARP12, PARP14, PARP9, PAXBP1, PBX1, PCCB, PCDH1, PCSK5, PDE4D, PDE5A, PDGFA, PDHA1, PDHB, PDS5A, PDXDC1, PEAK1, PELI1, PEX5, PEX6, PEX7, PFKP, PGLYRP1, PGPEP1, PHACTR2, PHACTR4, PHIP, PHLPP2, PI4K2A, PI4K2B, PICALM, PIK3C2A, PIK3C2B, PIK3CA, PIK3R1, PIP5K1B, PITPNB, PJA1, PKN1, PKN2, PKP4, PLCB3, PLD1, PLEC, PLEKHA7, PLEKHB2, PLEKHF2, PLIN3, PLPP1, PLS1, PM20D1, PMM2, PPARGC1A, PPFIA3, PPIA, PPIL2, PPM1A, PPM1B, PPM1H, PPP1R10, PPP1R12A, PPP1R13B, PPP1R14D, PPP1R15B, PPP1R1B, PPP2R5A, PPP2R5C, PPP2R5D, PPP3CA, PPP4R3A, PPP6R1, PPP6R3, PRDX1, PRDX6, PRKAA2, PRKAR1A, PRKAR2A, PRKCA, PRKCD, PRKCE, PRLR, PRP4K, PRPF40A, PRPSAP1, PRR14, PRRC2A, PSMB3, PSMB6, PTBP3, PTDSS1, PTGR2, PTP4A1, PTP4A2, PTPRD, PUM1, PURA, PURB, PXK, QRICH1, R3HDM1, RAB11FIP3, RAB14, RAB1A, RAB22A, RAB30, RALGAPA2, RALGPS2, RAP2A, RAP2C, RAPH1, RASA1, RASA2, RASSF3, RB1, RBM39, RBM47, RBM5, RBP7, RC3H2, RCBTB1, RCOR1, RCOR3, REEP3, REG1B, RELB, REPS2, REXO1, RFNG, RFX7, RHOU, RHPN2, RIGI, RIPK1, RLIM, RMND5A, RNASE4, RNF128, RNF13, RNF149, RNF152, RNF19B, RNF31, RNF6, RNPEPL1, ROCK1, ROCK2, RORC, RPS6KB1, RRP1, RTKN, RTN3, RTP4, RXRA, RYK, SACK1B, SACK1E, SACK1G, SACM1L, SAFB2, SAMD8, SAP30L, SBF2, SBNO1, SCD, SDC4, SDCBP, SEC23A, SEC24A, SEC31A, SEC61A1, SECISBP2L, SEL1L3, SEMA4A, SEMA4G, SEMA6A, SENP2, SERBP1, SERHL2, SERINC3, SERPINB1, SERPINB6, SERTAD2, SESN1, SETD1B, SETD2, SETD3, SETD5, SFPQ, SFT2D2, SFXN1, SGPL1, SGTA, SH3BGRL, SH3GL2, SHISA5, SI, SIN3B, SIPA1L1, SIPA1L3, SIRT1, SKI, SKIL, SLAIN2, SLC10A2, SLC12A6, SLC15A2, SLC16A1, SLC16A10, SLC16A5, SLC17A4, SLC22A4, SLC25A20, SLC25A22, SLC25A36, SLC25A37, SLC25A44, SLC25A45, SLC26A2, SLC26A6, SLC27A4, SLC30A2, SLC30A4, SLC30A5, SLC34A2, SLC35E1, SLC35E2B, SLC35G1, SLC35H1, SLC38A2, SLC43A2, SLC44A1, SLC4A4, SLC52A3, SLC5A1, SLC5A11, SLC5A8, SLC6A20, SLC6A6, SLC7A8, SLCO2A1, SLK, SLTM, SMAD1, SMAD4, SMAD7, SMARCA4, SMARCA5, SMARCC2, SMC6, SNRK, SNRNP48, SNRPA, SNX1, SNX13, SNX20, SNX6, SNX7, SNX9, SOAT2, SORBS1, SORD, SOWAHA, SOWAHB, SP3, SPAG9, SPATA2, SPEN, SPPL3, SPTAN1, SPTBN1, SPTLC2, SRC, SRCAP, SRPK1, SRRM2, SRSF10, SRSF11, SRSF2, SRSF5, ST3GAL4, ST3GAL6, STAG2, STARD10, STARD4, STAT2, STK11, STK16, STK17B, STK24, STK25, STK38, STOM, STT3A, STT3B, STX16, STX3, STXBP3, STYK1, SUDS3, SULT1B1, SYNGR2, SYNPO, SYPL1, SYVN1, TAB2, TAF15, TAF6L, TAOK1, TARDBP, TAX1BP1, TBC1D13, TBC1D15, TBC1D24, TBCK, TBK1, TBX3, TCF12, TCF4, TCF7L2, TCN2, TEP1, TES, TET2, TET3, TFE3, TGFBI, THRA, THRB, TIMM10B, TJP1, TJP2, TKT, TLE3, TLE4, TLK1, TLR3, TM4SF5, TM9SF3, TMCC1, TMCC3, TMED3, TMEM131, TMEM161B, TMEM167A, TMEM86A, TNFAIP1, TNFRSF11A, TNKS, TNKS2, TNRC18, TNRC6A, TNRC6C, TOM1L2, TOP1, TOR1AIP1, TOR1AIP2, TPD52, TPP2, TRA2A, TRA2B, TRAFD1, TRAPPC10, TRIM25, TRIM26, TRIM40, TRIP12, TRMT1L, TRPM7, TSC22D2, TSC22D3, TSC22D4, TSLIG3C, TSN, TSPAN15, TSPAN3, TSPAN31, TSPAN5, TTC7A, TTYH2, TTYH3, TUBAL3, TULP4, TWF1, TXLNG, TXNIP, TXNRD1, U2AF2, UAP1, UAP1L1, UBA1, UBA5, UBALD2, UBAP2L, UBE2D3, UBE2E1, UBE3A, UBN2, UBR3, UBR5, UBXN2A, UCK1, UPF1, UPP1, USP19, USP25, USP3, USP33, USP34, USP4, USP45, USP47, USP7, USP9X, UTRN, VAT1, VCP, VDR, VIL1, VIPR1, VMP1, VNN1, VPS13A, VPS13D, VSIG10, VSTM5, WBP1, WBP2, WDTC1, WIPF2, WIPI2, WNK1, WSB1, WWC1, XDH, XIAP, XPNPEP1, XRN1, YBX3, YES1, YTHDC1, YTHDF2, YWHAZ, YY1, ZBTB20, ZBTB35, ZBTB7A, ZBTB7B, ZC3H18, ZC3H7A, ZC3HAV1, ZCCHC7, ZDHHC5, ZFAND5, ZFAND6, ZFYVE1, ZKSCAN4, ZMIZ1, ZMYM5, ZNF148, ZNF292, ZNF34, ZNF410, ZNF445, ZNFX1, ZYG11B, ZYX
